Gene lists read by software from the paper's tables and supplementary files (Rummagene). Names were converted to human gene symbols, whatever the organism studied; row order is not kept.

Genes (673): CD44, SF3B3, EZR, HDAC1, RPS14, DPYSL2, SRSF2, HRNR, MADD, VTN, TPR, EIF4H, NT5E, TMEM109, SRSF4, ASPH, PGAM1, ILF2, GNA13, XPO1, SHMT2, BUB3, LDHA, PGM1, CCT5, MT-CO2, RPL19, RPL23A, PRDX3, ACTR3, ADK, CSE1L, RPS5, HNRNPC, CACYBP, HBD, KPRP, HDLBP, KRT78, DLST, KRT32, CASP14, SEPTIN11, PSME2, STRAP, RPL31, IDE, NHLRC2, IQGAP1, ATP8A2, AHCYL1, AARS1, SPTBN1, RNPEP, ALDOA, DDX39A, PRDX6, HSPD1, ALDH2, NMT2, KPNA4, DSTN, ARPC2, HSPA9, NME2, CCT2, RPLP0, CCT7, SIMC1, COPA, HADHA, TPP2, DYNC1H1, SERPINB6, CFL1, NONO, KRT17, TALDO1, IPO5, RPL13, EIF3H, CAT, NAP1L1, HSPH1, TMEM43, ARPC1B, KBTBD3, RTN4, SUCLG2, ANXA11, HSPA4, PLIN3, ARPC4, POM121L2, TNPO1, EEF1B2, EEF1G, TWF1, RAB11A, CYRIB, CCT8, GSPT1, KHSRP, RAB10, CORO1C, RANBP17, RPL22, MCM6, HLA-A, NARS1, LAMP2, G3BP1, ALDH9A1, RPN1, EIF6, ACTC1, COPB1, RCN1, TPM1, OTUB1, MCCC1, NSFL1C, CKM, NBAS, YWHAG, SET, RPS16, LAP3, ARL6IP5, ETFB, GARS1, DSG1, RAB14, SERPINB1, TUBB3, EPRS1, NCEH1, MAPRE1, RPL35A, HSD17B12, ITGA3, HNRNPAB, KRT8, EIF2AK2, KRT7, SRSF7, PICALM, ANXA1, MSH2, STIP1, FUS, EEF2, CALU, ARF3, IDH1, CD63, GSR, FKBP10, DECR1, PSMA4, HEXB, TRIM28, APEX1, S100A9, CLTC, APEH, RPS7, AP2B1, RPL26L1, GART, HSPA8, EIF5A2, ACTG1, LACTB2, MAP4, SERPINA1, PCBP1, UBE2V1, TPT1, HSPBP1, RDX, ZYX, RBBP4, ADRM1, CAND1, RPL3, KRT16, APMAP, RPL10, KRT6B, NIBAN2, SERPINB12, PDCD6IP, ANXA7, ETFA, CBR1, GLRX3, KIF27, SARS1, SSB, SLC25A5, GAPDH, SNRPB2, HNRNPUL1, PGLS, PSMA1, PSMC1, GSN, ATIC, PRDX5, NPM1, RTCB, LONP1, KRT18, PON2, DIRAS2, HNRNPUL2, EPHX1, TRA2B, RPS18, TUBA4A, GOT1, CTTN, SHTN1, PDIA3, WARS1, PSMB1, VIM, FARP1, OLA1, BZW1, HSP90B1, SPMAP2L, PLEC, SH3KBP1, CUL4A, CSDE1, YWHAH, PUF60, LDHB, GPD2, HNRNPA2B1, AKR1B10, RPS4Y2, FLII, UGP2, HSPB1, RUVBL1, PSMD1, CORO1B, EIF3A, ACACA, HSPA1L, ALB, AHNAK, RPS3A, PRKDC, KRT14, EIF2S1, LMNB2, SFPQ, PURA, YBX2, ENO1, APOA1, GALK1, ACTN1, CCDC6, PRDX1, KRT9, RPS26, ERP29, LMNA, NSUN2, RPL4, KRT72, HNRNPA3, PCBP2, LASP1, SYNCRIP, ARPC3, PSAT1, PEBP1, H4C1, SCRN1, RUVBL2, RPL27, PSMC5, GNPTAB, SULT1A1, FLG2, TWF2, USP14, RACK1, NUDCD1, HADHB, KRT2, API5, ASAP1, HNRNPA1L2, FLNA, CS, TUBA1A, ARMC9, NUMA1, MSN, DARS1, ATP2A2, NAA15, JUP, DHX9, NASP, EIF3J, HNRNPH3, GOT2, G6PD, SUPT16H, MCCC2, PAICS, ACO2, FLNB, FDPS, TARDBP, ADH5, TARS1, KRT1, RNH1, ATP5F1A, ASPM, GNS, PNP, RAD23B, LARS1, MYH9, TES, ERP44, QARS1, HNRNPH1, ATP1A1, RAN, PGK1, EHD1, NACA, AKR1B1, SHROOM3, GGCT, MAP1B, NME1, ABCE1, GSS, AK1, CDSN, PPP2R1A, RAB2A, CDC37, TKT, PGRMC1, DSP, SYPL1, DAZAP1, TFAP2D, GAPDHS, DISC1, BCAP31, KPLCE, PCK2, PKM, DDX17, PRPF18, YWHAE, KIF2A, PSMA6, MYL6, TGM3, FH, SPTAN1, CTNNA1, TUBB4B, SLC25A3, PA2G4, HNRNPF, CNDP2, BAG3, HNRNPM, DCD, NHERF1, YARS1, GLUD1, DBN1, P4HB, PSMD11, ANXA5, HDGF, RPLP2, RPS9, PABPC1, PSME1, CCT6A, C1QBP, TMED10, HSP90AA1, DLD, PDIA6, GDI2, GET3, ACTR2, AK2, MYOF, ANP32A, COTL1, GNB1, PFN1, ECI1, PDIA4, ETF1, PSMA5, UBC, KRT19, FUBP1, RPL18, H2BC12, ILK, PYGB, RPL8, DDX21, HSP90AB1, RAB35, SSBP1, VDAC3, PLS1, CCT4, PARK7, DHX15, H1-3, SCFD1, PTBP1, WDR1, TPI1, ANP32B, CAPN1, ALDH18A1, PLS3, RPL13A, GPI, BLMH, LRRFIP1, SDHA, TXNDC5, AIMP1, ITGB1, SEPTIN9, NUCLEOLIN, IMPDH2, ATP5F1B, LTA4H, VARS1, KRT10, PRDX2, VDAC2, XRCC6, ELAVL1, PSMD3, RPS8, PCYOX1, CALR, NPEPPS, SNRPN, CEP128, ECH1, PDHA1, ACTB, SERPINH1, TCP1, PHGDH, AKR1C3, CAPNS1, CAPZB, MAT2A, PSMC2, MYL12B, CLIC1, RPL12, ANP32E, CTNNB1, ATP5F1C, VASP, MTHFD1, HSPE1, RAB15, RPL6, TPM4, NPLOC4, TXN, VAT1, HNRNPDL, PGM2, ESD, XPNPEP3, NEDD4L, TAGLN2, PGD, FARSB, PRMT1, MDH1, GDI1, IARS1, PRMT5, SOD1, CDC42BPA, EIF4A1, TUBA4B, EIF4G1, RPN2, LRPPRC, SEPSECS, DEK, KLHL36, CAV1, AP2A1, ILF3, UBA2, AHCY, HNRNPK, SRSF1, NME8, CAPZA2, SHMT1, CAPN2, CNTNAP4, SNX12, SRSF3, EIF3D, PACSIN2, FSCN1, CAP1, HSD17B4, ACLY, PRKCSH, DDX3X, RPS3, PFKP, TLN1, DNM2, DIAPH1, TUBA1C, H3C1, ITGAV, HSPA5, LAMP1, PPIA, SLC1A5, CLPX, PPA1, UBE2NL, EIF3L, FASN, RARS1, IARS2, PRPF19, HNRNPU, PPA2, SNX2, FBXL4, GSTO1, ARHGAP1, AZGP1, RTN3, SEPTIN2, EEF1A1, PPIB, RPL15, UBA1, CKAP4, BROX, VCL, ANXA2, GANAB, TXNRD1, RPL27A, DNAJB11, ARHGDIA, MCM2, BAG2, ASNS, ANXA3, PSMD2, XRCC5, TTR, ACTN4, HNRNPD, YWHAQ, TUBB, PHB2, PSMD6, KPNA6, SAR1B, ALDH1A1, VPS35, MDH2, RPS2, CTSD, KRT6A, NUDT5, CANX, RPS6, GFM2, KRT6C, KRT77, VCP, PPAT, PCNA, ACAA2, SLC25A6, IPO7, KRT5, TRAP1, PPL, PPP1CA, DYNC1LI2, DPY19L2, ACTR1A, SNRNP200, EML4, ITGB4, ENO3, HSPA1A, MVP, CNN3, GLOD4, YWHAB, LMAN1, APRT, MATR3, TMPO, SSR4, CPNE1, RPL11, PHB1, RPS25, RPS24, HSPA4L, RPL7A, HARS1, NIBAN1, EEF1D, IDH2, TUFM, UGDH, RPL7, YWHAZ, H2AC4, VDAC1, RANBP1, NOP56, RO60, RPL14, RPS4X, UQCRC1, ANXA4, KPNB1, TPM3, ACP1, KANSL3, DDB1, ACADVL, HADH, EIF3C, CCT3, RPSA, EIF3B, LGALS1, HBA1, DDX5
Column: 41419_2022_5540_MOESM4_ESM.xlsx-Value_table-gene_name; 41419_2022_5540_MOESM4_ESM.xlsx-Full_table-gene_name; 41419_2022_5540_MOESM4_ESM.xlsx-Analysis_table-gene_name
Caption: To test whether circMBOAT**2**  Supplementary Table 2. The proteins pulled down by the circMBOAT2 probe

Paper: PMC9837196
